Paper: PMC3508843
Gene lists read by software from the paper's tables and supplementary files (Rummagene). Names were converted to human gene symbols, whatever the organism studied; row order is not kept.

Column: 1756-0500-5-616.nxml--Target_gene
Caption: cDNA using the LightCycler® 480 II (Roche Diagnostics GmbH, Mannheim, GER) as previously described [**1**]  Primer sequences and accession numbers used for real-time PCRTLR2TLR3TLR4TLR5TLR7TLR21IFN-γIL-4IL-10IL-13IL-17β-Actin
Genes (9): IL10 IL13 IL17A IL4 TLR2 TLR3 TLR4 TLR5 TLR7
